Gene lists read by software from the paper's tables and supplementary files (Rummagene). Names were converted to human gene symbols, whatever the organism studied; row order is not kept.

Genes (7): TNFRSF18, TNFRSF4, CD40, CD27, ICOS, NT5E, VSIR
Column: v1.xml-Table_1-Antibody_Target

Genes (24): TNFRSF17, CD19, ROR1, PROM1, IL13RA2, EPCAM, PSCA, GPC3, MUC16, KLRK1, MUC1, L1CAM, FAP, EPHA2, CD22, FOLH1, TNFRSF8, IL3RA, CD7, CD70, SDC1, EGFR, ERBB2, CD33
Column: v1.xml-Table_2-Antigen

Paper: PMC5600680
